Gene lists read by software from the paper's tables and supplementary files (Rummagene). Names were converted to human gene symbols, whatever the organism studied; row order is not kept.

Genes (31): BCL2A1, CCL14, CCN2, CCR7, CKB, CNKSR3, CSF2, CXCL2, EFNB2, FRMD7, FSTL3, GFPT2, HECW2, IL1A, IL23A, IL24, IL36G, IL6, KDR, LIPG, MMP10, NKX3-1, PTGS2, RASL11A, SERPINB2, SERPINB7, SLC7A2, SOCS1, SOCS3, TFPI2, XIRP1
Column: pntd.0008470.s011.docx-0-Down-regulated
Caption: expression, while 69 <-1.5 fold decreased in expression (Fig 7A and 7C; see also **S5 Table**)  Top 70 genes differentially regulated by adding Sm16 to LPS-treated THP-1 macrophages.(DOCX)  Click here for additional data file

Genes (28): ABHD10, AVPI1, C11orf21, CUEDC1, CYTH4, DAB2, EEPD1, FAM217B, GIMAP4, GIMAP6, GNPDA1, GPT2, ID3, INKA1, MBP, NAIF1, NHERF1, NLRX1, NMRAL1, PLEKHH3, PPP1R16B, PRMT2IP, SH3TC1, SNF8, ST8SIA5, TMEM44, TRANK1, ZNF589
Column: pntd.0008470.s011.docx-0-Up-regulated

Genes (19): ANG, CCL1, CCL17, CCL2, CCL5, CCL7, CCL8, CXCL5, EGF, IL10, IL15, IL2, IL3, IL4, IL6, KITLG, OSM, THPO, VEGFA
Column: pntd.0008470.s009.docx-0-Cytokine
Caption: of THP-1 macrophages treated with Sm16 (34–117) and LPS using a broad cytokine array (**S3 Table**)  Cytokine array analysis of supernatants of THP-1 macrophages that were untreated or treated with Sm16 (34–117), LPS or LPS and Sm16 (34–117).Numbers represent fold change in cytokine signal. Signal intensity was measured by densitometry. When comparing separate membranes values were normalised using a comparative ratio calculated using densitometry values for membrane positive control spots.(DOCX)  Click here for additional data file

Genes (28): ARHGEF3, BMP4, CCR1, CD300A, DAB2, DLX3, EDNRA, FAM135B, GCNT1, GFI1, HEY2, IRAG2, KLF4, KLHDC8B, LPAR5, LRATD2, MERTK, PDK4, PKDCC, RASD2, RGS4, SESN1, SPRED1, ST8SIA5, TENT5C, TIPE3, ZNF280A, ZNF385B
Column: pntd.0008470.s010.docx-0-Down-regulated
Caption: exhibited increased expression (>1.5 fold) and 466 were down-regulated (<-1.5 fold) (Fig 7A; see **S4 Table**)  Top 70 genes differentially regulated by adding Sm16 to THP-1 macrophages.(DOCX)  Click here for additional data file

Genes (31): ABTB2, ADORA2A, C2CD4B, CCL4L1, CCL4L2, CCN2, CD80, CD83, CSF2, CXCL1, CXCL2, EVA1A, FSTL3, G0S2, ICAM1, IDO1, IER3, IL18R1, IL1A, IL23A, IRAK2, LAMP3, PLAT, RNF144B, SRC, STAT4, TNF, TNFAIP2, TNFAIP6, TRAF1, VCAM1
Column: pntd.0008470.s010.docx-0-Up-regulated

Paper: PMC7373315
